Paper: PMC11652950
Gene lists read by software from the paper's tables and supplementary files (Rummagene). Names were converted to human gene symbols, whatever the organism studied; row order is not kept.

Column: mmc8.xlsx-Blad1-Supplementary_Table_S2
Genes (34): B2M, BCL3, BIRC3, BST2, CXCL10, HLA-A, HLA-B, HLA-C, HLA-E, HLA-F, IFI35, IFI44, IFI6, IFIH1, IFIT1, IFIT3, IFIT5, IFITM1, IFITM3, IRF7, ISG15, MX1, OAS1, OAS2, OAS3, OASL, PLSCR1, PSMB8, PSMB9, RSAD2, STAT1, STAT2, TAP1, TRIM22

Column: mmc8.xlsx-Blad1-Unnamed_1
Genes (15): APOE, EDNRB, FABP7, GPR143, KIT, MLANA, MLPH, PMEL, RAB27A, SLC24A5, SLC45A2, SNAI2, TRPM1, TYR, TYRP1
